Source: Rummagene, which extracts columns of genes from supplementary tables. Genes are given as human symbols even where the study used another organism, and not in the table's order.

Genes (11): ARPC5, DMXL2, HIF1A, KLC1, KTN1, LNPEP, OTUD5, PRRC1, RICTOR, RNF216, ZNF444
Column: v1.xml-Table_1-gene_symbol

Genes (6): DMXL2, HIF1A, KLC1, LNPEP, RICTOR, RNF216
Column: v1.xml-Table_3-gene_symbol

Paper: PMC4760104
